Paper: PMC5753465
Source: Rummagene, which extracts columns of genes from supplementary tables. Genes are given as human symbols even where the study used another organism, and not in the table's order.

Column: 12918_2017_518_MOESM7_ESM.docx-0-Gene_symbol
Caption: immune, and regulation the inflammatory cytokines and proinflammatory mediators (like IL-6, IL-8, TNF-α, COX2) [4**7**]  MiRNAs, inflammatory target gene and function pathway process response to dengue virus treated by RDN with LRD. (DOCX 29 kb)
Genes (39): ADRB2 AHR APP BDNF BIRC5 CHUK COL2A1 DUSP10 EDN1 EPO F2R FGF2 HMGB1 IKBKB IL10 IL1A IL6 ILK KIT KYNU MAP2K7 MAPK12 MAPK14 MAPK8 MAPK9 PPARG PRKCE PTGER4 PTGS2 RELA RNF7 STAT1 STS TFRC TGFA TLR4 TNFRSF11B VEGFA ZFP36

Column: 12918_2017_Article_518.nxml--Gene_symbol
Caption: aberrant miRNAs expression was a remarkable characteristic in plasma after infection with DENV. Figure **1**  The highest target genes response to dengue virus infectionPTENDDX3XADRB2VEGFAPPP3R1MAP3K1IGF1RRELANRASCHUKMAPK1BCL10ADAM10RICTORMAPK9CCDC88APRKCE
Genes (17): ADAM10 ADRB2 BCL10 CCDC88A CHUK DDX3X IGF1R MAP3K1 MAPK1 MAPK9 NRAS PPP3R1 PRKCE PTEN RELA RICTOR VEGFA

Column: 12918_2017_518_MOESM3_ESM.docx-0-Gene_symbol
Caption: those active miRNAs expression, M005 exhibited the highest number of target candidate (degree = 1**3**)  MiRNAs and predicted target gene response to dengue virus infection. (DOCX 61 kb)
Genes (497): AAMP ABCA1 ABL1 ACHE ADAM10 ADAR ADRB2 AHR AIMP1 AKAP10 AKT1 AMFR ANKRD17 ANO6 ANPEP ANXA1 ANXA2 ANXA4 AP3B1 APOBEC3B ARF6 ARL5B ARRB2 ASCC3 ATF2 ATF3 ATG12 ATG16L1 ATG5 ATG7 ATM AXL AZI2 BCL10 BCL11B BCL2 BCL2L1 BECN1 BIRC3 BIRC5 C1QBP C1R C5 C7 CALCOCO2 CALM1 CAPRIN1 CASP10 CASP4 CASP6 CASP7 CASP8 CAV1 CBL CCDC88A CCNA2 CCR6 CCR7 CD200R1 CD274 CD46 CD53 CD81 CD86 CDC42 CDK6 CDK9 CDKN2A CEBPA CEBPB CFH CFLAR CHGA CHUK CISH CLTC CNOT4 CNOT8 COPS5 COPS8 CORO2A CR2 CREB1 CRKL CSF2RB CSK CTCF CTLA4 CTNNAL1 CTNNB1 CTNND1 CTSB CTSD CTSK CXCL2 CYBA CYLD CYTIP DAXX DDIT3 DDX1 DDX21 DDX3X DHCR24 DHX58 DICER1 DNM1L DOK3 DUOX2 DUSP1 DUSP10 DUSP16 E2F1 ECSIT EDIL3 EDN1 EGFR EHMT2 EIF2AK2 EIF4E EIF4EBP1 EIF4EBP2 ELAVL1 ELF1 ELF4 ELMOD2 ELOC ELP2 EPS8 ERAP1 ERBIN ETS1 F2R F2RL1 FADD FANCC FER FGF7 FLI1 FOXA2 FOXO3 FSCN1 FSTL1 FXR1 FZD1 G3BP1 GAB1 GABARAP GAS6 GATA3 GATA4 GATA6 GBP1 GBP2 GJA1 GLRX GNAI2 GNAI3 GNB2 GOPC GPSM1 GRK5 GRN GSK3B HDAC2 HIF1A HIF1AN HLA-E HMGB1 HMGB2 HMGB3 HMGN2 HNRNPL HOXA9 HSP90AA1 HSP90B1 HSPA14 HSPA1A HSPA1B HSPD1 IFI6 IFIT1 IFITM2 IFITM3 IFNGR2 IGF1R IKBKB IKBKG IL10 IL15 IL1A IL1RAP IL33 IL6 IL6ST ILF3 INPP5D INSIG1 IRAK1 IRAK2 IRAK3 IRAK4 IRF1 IRF2 IRF2BP1 IRF4 IRF5 IRF6 IRF8 ITCH ITGA3 ITGAV ITGB1 ITGB3 ITPR1 JAK1 JAK2 JAM3 JUN KAT2B KCNJ8 KDM4A KDR KHSRP KITLG KLF4 KPNA1 LGALS8 LGMN LGR4 LRRFIP1 LRRFIP2 LUM MALT1 MAP2K1 MAP2K4 MAP2K7 MAP3K1 MAP3K12 MAP3K14 MAP3K3 MAP3K4 MAP3K5 MAP3K7 MAP3K8 MAPK1 MAPK14 MAPK3 MAPK8 MAPK9 MAPKAPK2 MASP1 MERTK MFF MFN1 MFN2 MID1 MIF MMP9 MTA1 MTOR MUL1 MX2 MYC MYH9 MYO18A NEU1 NFAT5 NFATC3 NFE2L2 NFIL3 NFKBIB NFKBIE NFKBIZ NKIRAS1 NKIRAS2 NLRC5 NOD1 NOD2 NR3C1 NR4A3 NRAS NRIP1 NUMB NUMBL NUP153 NUP214 OAS2 OAS3 OPTN OTUB2 OTUD5 OTUD7B PARD3 PCBP1 PCBP2 PDCD1LG2 PELI1 PELI2 PELI3 PIAS1 PIAS3 PIK3AP1 PIK3C3 PIK3CA PIK3CB PIK3CG PIK3R1 PIN1 PLA2G4A PLAUR PLCG2 PLEC PLK1 PLSCR1 PMAIP1 PML POLR2F PPARG PPARGC1A PPARGC1B PPIA PPP1CA PPP1CC PPP3CA PPP3R1 PPP4C PRDM1 PRKCA PRKCD PRKCE PRKDC PRKRA PRKX PRMT1 PROCR PROS1 PSMB8 PTCH1 PTEN PTGS2 PTK2 PTPN11 PTPN2 PTPRC PTX3 PURA RAB11A RAB8A RAC1 RAD21 RAD23A RAG1 RANBP9 RASGEF1B RB1 RCAN1 RCOR1 REL RELA REST RFTN1 RGMB RHEB RICTOR RIPK2 RNASEL RNF125 RNF135 RNF41 RORA RORC RPS19 RPS6KA4 RPS6KA5 RUBCN RUNX3 RUSC1 RXRA S100A10 S1PR1 SAMHD1 SCARB1 SDC4 SEMA3A SF3A1 SIAH1 SIAH2 SIRPA SIRT1 SIVA1 SLAMF1 SLAMF7 SLC15A4 SLX4 SMAD4 SMAD6 SMAD7 SMARCA2 SMARCE1 SNCA SNX27 SOCS1 SOCS3 SOCS5 SOCS6 SQSTM1 SREBF2 STAP2 STAT1 STAT3 STAT5B STAT6 STIM1 STING1 STUB1 SUGT1 TAX1BP1 TBK1 TBKBP1 TCF4 THBS1 THRB TIRAP TLR1 TLR4 TMED7 TNFAIP3 TNFRSF12A TNFRSF13C TNFRSF1A TNFRSF1B TNFSF10 TOMM70 TP53 TP73 TPST1 TRADD TRAF3 TRAF5 TRAF6 TRAFD1 TRIB2 TRIB3 TRIM13 TRIM14 TRIM22 TRIM23 TRIM24 TRIM25 TRIM26 TRIM27 TRIM28 TRIM32 TRIM36 TRIM37 TRIM45 TRIM6 TRIM63 TRIM65 TRIM66 TRIM67 TRIM7 TRIM71 TRIM8 TRIM9 TSC1 TSC22D3 TUFM TXNIP TYRO3 UBE2N UBQLN1 ULK1 USP2 USP4 USP7 VASP VDR VEGFA VEGFC VLDLR VPS45 WDFY1 WDR62 WNT3A XBP1 XIAP XRCC5 YBX1 YWHAE YY1 ZBTB20 ZC3H12A ZC3HAV1 ZFPM2 ZMYND11

Column: 12918_2017_518_MOESM6_ESM.docx-0-Gene_symbol
Caption: the highest number of target candidate (degree = 10), followed by M002 (degree = **6**)  MiRNAs, immune target gene and function pathway process response to dengue virus treated by Acetaminophen. (DOCX 27 kb)
Genes (23): CBL CRKL DUSP1 EPS8 GNAI2 HMGB1 IFNAR1 IP6K1 JUN KDR MAP3K1 MAPK14 NFKBIE NR3C1 NRAS PRKCA SNCA TBK1 TNFAIP3 TSC1 TXNIP VEGFA ZMYND11

Column: 12918_2017_518_MOESM4_ESM.docx-0-Gene_symbol
Caption: followed by M012 (degree = 59), M002 (degree = 58) and M009 (degree = **4**)  MiRNAs, target gene and function pathway process response to dengue virus infection. (DOCX 56 kb)
Genes (298): ABCA1 ABL1 ACHE ADAM10 ADRB2 AHR AIMP1 AKAP10 AKT1 AP3B1 ATF2 ATF3 ATG12 ATG5 ATM AXL AZI2 BCL10 BCL11B BCL2 BCL2L1 BECN1 BIRC3 C1QBP C1R C5 C7 CALCOCO2 CASP10 CASP4 CASP6 CASP7 CASP8 CAV1 CBL CCDC88A CCNA2 CCR6 CCR7 CD274 CD46 CD81 CD86 CDC42 CDK6 CDK9 CDKN2A CEBPA CEBPB CFH CFLAR CHUK CISH CNOT8 CR2 CREB1 CRKL CSF2RB CSK CTLA4 CTNNB1 CTSD CXCL2 CYBA CYLD DAXX DDIT3 DDX3X DHCR24 DHX58 DUOX2 DUSP1 DUSP10 DUSP16 E2F1 ECSIT EDN1 EGFR EIF2AK2 EIF4EBP1 ELF1 ELF4 EPS8 ERAP1 ETS1 F2R FADD FER FGF7 FOXO3 FSCN1 GAB1 GAS6 GATA4 GATA6 GBP1 GBP2 GJA1 GNAI2 GRK5 GRN GSK3B HDAC2 HIF1A HLA-E HMGB1 HMGB3 HSPA1A HSPA1B HSPD1 IFITM2 IFITM3 IFNGR2 IGF1R IKBKB IKBKG IL10 IL15 IL1A IL1RAP IL33 IL6 IL6ST INPP5D INSIG1 IRAK1 IRAK2 IRAK3 IRAK4 IRF1 IRF4 IRF5 IRF6 ITCH ITGB1 JAK1 JAK2 JUN KAT2B KDR KITLG KLF4 LGMN LGR4 MALT1 MAP2K1 MAP2K4 MAP2K7 MAP3K1 MAP3K12 MAP3K14 MAP3K3 MAP3K4 MAP3K5 MAP3K7 MAP3K8 MAPK1 MAPK14 MAPK3 MAPK8 MAPK9 MAPKAPK2 MASP1 MERTK MFN2 MIF MMP9 MTOR MUL1 MYC MYH9 MYO18A NFAT5 NFATC3 NFIL3 NFKBIB NFKBIE NKIRAS1 NKIRAS2 NOD1 NOD2 NR3C1 NRAS NUMB NUMBL OPTN OTUD5 OTUD7B PARD3 PDCD1LG2 PIAS1 PIK3C3 PIK3CA PIK3CB PIK3CG PIK3R1 PIN1 PLA2G4A PLAUR PLCG2 PMAIP1 PML POLR2F PPARG PPP1CC PPP3CA PPP3R1 PPP4C PRKCA PRKCD PRKCE PRKDC PRKRA PRKX PSMB8 PTCH1 PTEN PTGS2 PTK2 PTPN11 PTPRC PURA RAC1 RAD21 RAG1 RB1 REL RELA RICTOR RIPK2 RNASEL RNF125 RPS6KA4 RPS6KA5 RUNX3 RXRA S1PR1 SAMHD1 SCARB1 SDC4 SEMA3A SIAH1 SIAH2 SIVA1 SLAMF1 SLAMF7 SMAD4 SMAD6 SMAD7 SNCA SOCS1 SOCS3 SOCS5 SOCS6 SQSTM1 STAT1 STAT3 STAT5B STAT6 STING1 TBK1 TBKBP1 THBS1 TIRAP TLR1 TLR4 TMED7 TNFAIP3 TNFRSF12A TNFRSF13C TNFRSF1A TNFRSF1B TNFSF10 TP53 TP73 TRADD TRAF3 TRAF5 TRAF6 TRIB2 TRIB3 TRIM13 TRIM24 TRIM25 TRIM27 TSC1 TYRO3 UBE2N UBQLN1 VDR VEGFA VEGFC VLDLR WNT3A XIAP XRCC5 YWHAE ZMYND11

Column: 12918_2017_518_MOESM5_ESM.docx-0-Gene_symbol
Caption: amino acid phosphorylation, immune response and response to cytokine stimulus with degree of 94, 8**5**  MiRNAs, Immune target gene and function pathway process response to dengue virus treated by RDN with LRD. (DOCX 48 kb)
Genes (239): ABL1 ACHE ADAM10 ADRB2 AHR ANXA1 AP3B1 ARF6 ATF3 ATG12 ATG5 ATM AXL BCL11B BCL2 BECN1 BIRC5 C1QBP C5 CALCOCO2 CASP6 CASP7 CASP8 CAV1 CBL CCDC88A CCNA2 CCNT1 CCR7 CD274 CD81 CDC42 CDK6 CDK9 CDKN2A CEBPB CFH CFLAR CHUK CISH CNOT8 CR2 CREB1 CRKL CSF1R CTLA4 CTNNB1 CTSB CTSD CTSS DAXX DDIT3 DDX3X DHX58 DUSP10 DUSP16 E2F1 EDN1 EGFR EIF2AK2 EIF4EBP1 ELF1 ELF4 EPS8 ERAP1 ETS1 F2R FADD FER FGF7 FOXO3 GAB1 GATA4 GATA6 GBP1 GBP2 GJA1 GNAI2 GRK2 GRK5 GRN GSK3B HIF1A HLA-E HMGB1 HMGB3 HSP90B1 HSPA1A HSPD1 IFNAR1 IGF1R IKBKB IKBKG IL10 IL15 IL1A IL1RAP IL33 IL6 IL6ST INSIG1 IRAK1 IRF1 IRF4 IRF5 ITCH ITGB1 JAK1 JUN KAT2B KLF4 LGR4 MALT1 MAP2K1 MAP2K4 MAP2K7 MAP3K1 MAP3K12 MAP3K14 MAP3K3 MAP3K4 MAP3K7 MAP3K8 MAPK1 MAPK14 MAPK3 MAPK8 MAPK9 MAPKAPK2 MASP1 MAVS MERTK MFN2 MTOR MUL1 MYH9 MYO18A NFAT5 NFIL3 NFKBIB NFKBIE NKIRAS1 NKIRAS2 NOD1 NR3C1 NRAS NUMB OAS2 OAS3 OPTN OTUD5 OTUD7B PDCD1LG2 PIK3CA PIK3CB PIK3R1 PLA2G4A PLCG2 PMAIP1 PML PPARG PPP1CC PPP3CA PPP3R1 PRKCA PRKCD PRKCE PRKRA PSMB8 PTCH1 PTEN PTGS2 PTK2 PTPN11 PURA RAC1 RAD21 RAG1 RB1 REL RELA RICTOR RNASEL RNF125 RPS6KA4 RPS6KA5 RUNX3 S1PR1 SAMHD1 SARM1 SCAMP5 SCARB1 SDC4 SIAH2 SLAMF1 SLAMF7 SMAD4 SMAD6 SMARCA2 SNCA SOCS1 SOCS5 SOCS6 SQSTM1 STAT1 STAT3 STAT5B STAT6 STING1 TAX1BP1 TBKBP1 TLR1 TLR4 TMED7 TNFAIP3 TNFRSF1A TNFRSF1B TNFSF10 TP53 TRAF3 TRAF5 TRAF6 TRIB2 TRIM13 TRIM27 TRIM28 TSC1 TSC22D3 TXNIP TYRO3 UBQLN1 ULK1 VDR VEGFA VLDLR WNT3A XIAP XRCC5 YWHAE

Column: 12918_2017_518_MOESM8_ESM.docx-0-Gene_symbol
Caption: (Fig. 3b). The information of these parameters has been listed in the Additional file **8**  MiRNAs, inflammatory target gene and function pathway process response to dengue virus treated by Acetaminophen. (DOCX 27 kb)
Genes (24): ADK ADRB2 AHR APP BDNF CHUK EDN1 EPO F2R FGF2 IL1A IL6 IRAK4 KIT MAPK9 PPARG PRKCE RELA RNF7 STS TFRC TGFA TNFRSF11B VEGFA
